Paper: PMC13617582
Source: Rummagene, which extracts columns of genes from supplementary tables. Genes are given as human symbols even where the study used another organism, and not in the table's order.

Column: v1.xml-TABLE_2-Gene
Genes (14): CRYBG3, PRKCE, RPS6KL1, MAP3K20, EIF4A1, FAM169A, FCMR, PLXNC1, IL4R, TBC1D31, CPLANE1, MPDU1, TNRC6B, RASSF7
